Paper: PMC12712667
Gene lists read by software from the paper's tables and supplementary files (Rummagene). Names were converted to human gene symbols, whatever the organism studied; row order is not kept.

Column: OncolRes-33-68313.nxml-Table_2-Gene_name
Genes (10): PIP5K1C VEGFC EGFR ITGB5 SRC PDPK1 GAPDH FGF12 MRAS INSR
